Gene lists read by software from the paper's tables and supplementary files (Rummagene). Names were converted to human gene symbols, whatever the organism studied; row order is not kept.

Genes (8): GATA6 TGM2 DECR1 MT-CO2 OTC GAPDH CXCL8 LGR5
Column: jjad006_suppl_supplementary_materials.docx-4-Table_S5_-_qPCR_primers
Caption: PROTECT UC16,17 [**Supplementary Table S1**]  Click here for additional data file

Genes (678): MACROD1 LGALS4 ACOT11 MAML3 CHPT1 SMIM14 DPF3 LFNG MCOLN2 DERA CRYL1 OPLAH BNIP5 LRRC1 FOXO4 CCDC152 PTGR3 PAK4 AKAP1 TMT1B SYTL2 ACADM TMEM192 TREH ZNF613 CLYBL HSD11B2 ZFYVE9 PTGDR PTGR2 FAM162A CXADR NEU4 P2RY1 PROM2 SEMA6A GPD1L ZBTB7C SEPHS2 UGDH SHROOM2 HMGN5 STX19 BLCAP NHSL1 LRRC19 IGSF3 SNX7 CDK20 C11orf52 UBL3 SPR C1orf115 CDH17 LPCAT3 PAPSS2 CEACAM7 LRRC75A VAV3 OVOL2 ARPIN CDH1 SUCLG2 MT-ATP8 PTPRF ANKDD1B SLC22A5 ZNF57 AFG3L2 ACSF2 ACSS2 RETREG1 CES3 MFSD6L GLTP GNPTAB EHHADH PEX26 TTLL6 AKAP19 ST6GALNAC6 TMEM141 B3GNT8 MOB3B MYB MCRIP2 RIMKLA ABAT SULT1B1 PPP1R36 B3GALT1 NHEJ1 ACO2 RNF5 LRRC26 ANKRD9 PKDCC SOWAHB GIPC2 SNX15 GALM NUDT7 KLF4 ERMP1 PIGZ PPP2R3A TPRN WASL SMPDL3B PPARGC1B FRZB MPND MPP7 SLC35D2 MXI1 MLLT3 HTN3 TMCO1 QPRT RFLNA EFNA4 CD9 GJB1 A1CF IFT57 IHH PLEKHJ1 PLXNA2 RPL10L POF1B RHBDL2 CDS1 SLC35A3 ATP23 HOXB7 ZNF703 RBM47 ZNF91 PTPN21 LIMA1 NIPSNAP2 ADH6 SYT7 IMPA2 HOXA7 MAGI1 HSD17B11 EIF4EBP2 AUH GRTP1 TMC4 LRATD1 CYP2J2 ATP5PB RAP1GAP C1orf226 TRABD2A SCP2 TMEM59 ZNF575 STBD1 VIL1 CDHR1 GUCY2C UQCRC2 FOXA2 ST6GALNAC1 HES2 HMGA2 COX4I1 TMEM144 FXYD3 SERINC2 VSIG2 BCAS1 PXMP2 EFNA1 FZD8 TMEM164 CST3 HOXA13 FGFR2 CANT1 SPAG16 DNAI4 SCG5 HNF1B C9orf152 MAPK13 CACNA2D2 HNF4G SUMF1 ADGRA3 ATP1B3 APPL2 ACOX1 HHAT AKAP5 SLC29A4 PECR PIP5K1B CTH COX5B COXFA4L3 TSPAN3 CMTM4 AK3 MACIR TMEM254 ZBTB10 MT-ATP6 TMEM253 NBPF1 CNKSR3 ERBB2 MYO1A PRAC2 BCL2L10 CASP6 NDUFA5 CHST6 RASD1 HADHB KLK3 PLCE1 ETFDH RNF152 NR5A2 RETSAT PRSS3 SLC46A1 ZNRF3 B3GALT5 ARSD CPT1A MOGAT2 SPMIP4 SLC44A1 NANS HADHA CLDN23 PPARG ALDH5A1 SORBS3 C6orf136 MTMR8 EXPH5 CCNJL ADCK2 FAM171A1 COX5A PRR15L GIPC1 SLC22A23 CYCS PDCD4 NEO1 FRAT2 RAVER2 ESRRA RGMB FITM2 SNX30 INAVA LAMTOR4 RRAS2 GOLM1 GPR39 TMEM38A NUAK2 TMPRSS4 MS4A8 NIPSNAP3A NXPE2 LIPH SLC35A1 HACL2 NXPE1 SLC25A23 CASD1 ATOH1 SHD FZD5 CHN2 TRAPPC6A SLC39A5 PAQR8 ILDR1 NR6A1 AHCYL2 FMO5 OCLN BDH1 ACOT8 CD164 RNF125 SUCLG1 ABCD3 XK RXFP4 KBTBD11 DTX4 SYP ITM2C MGAT4B PRDX6 CAPN9 CAT LRRC31 PLA2G10 TEF ACSM3 GCNT1 TMEM212 PLCD1 ACAT1 ELMO3 GLOD5 FHIP1A SMPDL3A BARX2 GPA33 EML5 CERS6 CISD3 ZDHHC23 ATP7B TSTD1 FBXO34 PRDX5 MT-ND3 RAB40B IYD CNTNAP2 PDK2 TLCD4 GDPD1 TRIM36 AP1M2 KDF1 NDUFB9 BZW2 EIF4EBP3 NIPAL1 THSD4 GALNT12 CLDN3 APBA1 HNF1A ERLN TMEM9B ALDH18A1 PANK1 CDC50B NAPEPLD ARHGAP44 RAPGEFL1 TFCP2L1 PGAP4 AGR3 ZNF813 FAM110C ACADSB ALKBH7 NHSL3 PRKACB ATP5MC3 PLEKHG6 TMEM98 MYORG PGRMC1 TMEM231 HADH C1orf210 GOLPH3L ACVR1B NBEAL1 UCK2 STARD10 C2orf72 CHMP4C LPAR5 CCNG1 ADPRHL1 SERINC5 TLE2 MPC2 TOM1L1 CDC14A MAST2 NEDD4L WNK4 PPFIA3 C9orf40 SDHD GGH MAGI3 RAB11FIP1 FMO4 C8orf33 AQP11 ATP13A4 CES2 TESK2 PRRG2 STRADB SMIM22 PKIB ENDOD1 DAGLA COBL GPR160 CFTR GOLIM4 TINAG ENTPD2 DMTN CBLC TNFRSF11A MARVELD3 SLC37A4 PHGR1 SYBU TMEM37 OAF TLN2 IQGAP2 AKAP9 RORC ZNF219 PDE3A PPP1R1B SPINT2 HUNK COX6C MT-CO3 PRSS36 MIER3 CDX2 SLC10A5 ESRP1 AMN ALDH6A1 PARS2 KLF5 TSPAN6 FAM161B EFNA3 UGP2 KLK1 GPRIN2 DNAJC22 IL17D ADD3 CPNE2 MUC20 CDX1 TTPA CNNM2 ATP9A OCRL CHST5 ATP2C2 PBLD MKRN1 RMDN2 NGEF TSPAN12 FOXD2 DNMBP HMGCL PTPRO TST ACADS NEURL1 MT-ND4 SLC9A2 ANKMY2 ACVR2A MKRN2OS NET1 PRADC1 BCAT2 CNNM4 HPCA AGFG2 SAMD13 LGR4 SATB2 SHROOM3 SPATA2 GAL3ST4 PTPRN2 H3C10 BCO1 PLCB4 GSTO2 ACVR1C CLRN3 PHLPP1 PWWP2B SLC19A3 USH1C PCK2 SGSM1 SNORC PEX7 PRR15 SELENOP ESPN GGT6 IRF6 CPT2 MT-CO1 PINK1 GNA11 MARVELD2 ABCC6 LEFTY1 PMM1 TMEM171 F2RL1 GRAMD2B BCL2L14 USP30 NDUFA1 ASB13 REP15 CHDH SCIN SOWAHA EPHX2 RDH5 NDRG2 ANO10 COX6A1 RPS6KA6 STAP2 ERBB3 NECTIN3 SLC30A4 HNF4A SMPD3 DAB2IP ABLIM2 SH3BGRL2 SRI STMND1 KCNK5 ZNF844 CLCN2 KLHL8 RAB17 UQCRC1 EAPP NAT2 GATA6 TMT1A ETHE1 ZNF69 NHLRC1 AAMDC CTDSPL SEMA4G VSIG10 DHX32 GPRC5C MT-CYB CLDN4 THRA CAMK2N1 CMBL PID1 NAAA HIGD1A PGM1 VDR PCTP ACAA2 MPST TMED6 MBOAT1 LCLAT1 ATPAF1 HHLA2 UGT8 DDAH1 FGFR3 TDP2 MARCKS NRARP ZNF704 ANXA13 ACOT13 RBBP8NL STYK1 AKAP7 AIFM3 CIPC PEX11A TSHZ1 AOC1 PON3 EPB41L1 PCSK6 NXPE4 ECH1 ZSWIM5 ARV1 VIPR1 CAPN5 DEPTOR NR3C2 ANKS4B CRACDL SYT17 NMNAT3 MTM1 ATP8B1 CHCHD10 MYZAP SH3RF1 CACFD1 INPP5J CYC1 SLC35D1 FCGRT CDKL1 VANGL2 BPNT1 TPRG1L FOXP2 KRTCAP3 SLC2A10 MAGIX PGAP3 FN3K CAMK1D NUPR2 ENTPD8 EPB41L4B FAM3D PPM1L MYO1D PLEKHG3 USP2 DDR1 GRHL2 MAOA PHYH DEGS2 ZNF768 NR2F6 OVOL1 SLC44A3 LMNTD1 CYP4F12 SLC7A4 GMCL1 MT-CO2 FAM47E LSR CDHR3 NUDT6 CDHR5 NDUFA10 CNFN PYGB NUDT12 HOOK1 RMND5A SIAE NEURL1B SPINT1 MNX1 EPN3 DDC TCEA3
Column: jjad006_suppl_supplementary_dataset_1.xlsx-Sheet1-Gene
Caption: network in PROTECT using Euclidean distance [full list and FDR values are given in **Supplementary Dataset S1**]  Click here for additional data file

Genes (269): PLPBP DCD LAMP1 RUVBL2 SEPTIN11 XRCC6 H3-7 GFPT1 PCCB VDAC2 PREP PCYOX1 ACOT13 RPS3 RRP15 EFTUD2 AP1G1 SLC1A5 PSMA7 PTGES3 EPS8L2 KRT18 NNT SEC23A TMED9 NACA CANX RAB5B DGAT1 SLC25A13 CDH17 PSMD13 CPQ GAPDH DARS1 PSMD5 RAB7A CTSD IDH2 FTSJ3 FAM78B ENO1 GSS CEBPZ TMED4 SLC67A1 RIDA AHCY SF3B3 NUDT5 ACTR1B P4HB CAPZA2 TGM2 UTP6 MAP2K2 MAP2K3 MRPS28 TMEM33 HIBCH RPS20 LAP3 TPM4 IMP4 GPI SGPL1 PPIB CKAP4 PCCA TCP1 AMACR ERH WDR75 GNAS SFXN3 ABHD14B CFL1 HSD17B11 LSS LONP1 ACAD9 ALDH6A1 TALDO1 HSPA4 TIMM50 SRRM2 DDOST EBP NEU1 EIF6 DPYSL2 HSPA9 TARS1 DPP7 POLR1A ATP13A1 SAR1A STAU1 REEP6 HNRNPUL1 ERAP1 DYNC1H1 LSM8 POLDIP3 NUP210 RPL7A TM9SF4 ACO2 RAB5C LDHB SEC24A RPL9 HSP90B1 ESF1 QPRT ATIC PYGL UBTF HEXA ARL6IP5 PCK2 VDAC1 KARS1 SDAD1 FABP1 POLR1G PBLD ADD3 DAD1 CALR MCCC1 COA3 GNPDA1 SOD2 SLC25A4 PYCR1 ATP5PF GGH EDC4 POR GAR1 RAN SHTN1 UGP2 NUP93 MYH14 ATP5F1A PAK2 DYNC1LI2 PNPT1 PSMB1 TM9SF3 GLS PICALM EEF1G GANAB IDH3A ATP5F1C SNX2 CDH1 MCM2 CRAT ASL BANF1 DLST HEATR1 CPVL HAAO MRPS2 MYO6 ARPC1B HSD17B12 AATF SLC25A5 BZW2 PDCD11 AK4 ANXA5 ETF1 PMPCA MAPK3 SLC7A5 RACK1 ACADS HSD17B10 SEC13 ECH1 RCL1 OTUB1 MAPRE1 UFC1 GHITM ESRP1 GOT1 TRAP1 DDRGK1 SLC26A2 ARF4 ATP2A2 SUCLG2 RPL5 DECR1 F11R GLO1 MCCC2 MAN2A1 PLIN3 PDHB RAB1A RAB18 GNA11 ACADM NCEH1 EPHX1 PSMB5 VDAC3 POF1B HSD17B4 APRT ARPC2 ZMPSTE24 HMGB2 GOT2 TST AFG3L2 COPB2 WDR1 APMAP DCAF13 PCNA DPP4 ACSF2 LRPPRC RANGAP1 AGPAT3 SLC25A6 SCP2 GALK1 AGMAT YWHAZ SPCS3 CBX8 PRDX6 ERGIC2 CRABP1 SLC3A2 TMED10 CS PPIF RAB25 TBL2 ACTR2 QDPR HACD3 GNB1 SI ADH4 MSH2 PGRMC2 ATP5F1B MDH2 FH LGALS3 SCCPDH VAT1 MTHFD1 DDX56 MTCH2 ATP6V1A
Column: jjad006_suppl_supplementary_dataset_2.xlsx-Sheet1-Gene_names
Caption: strong and significant enrichments for metabolic processes, mitochondria and TCA cycle [Figure 3A–C and **Supplementary Dataset S2**]  Click here for additional data file

Paper: PMC10274303
